Paper: PMC8655048
Source: Rummagene, which extracts columns of genes from supplementary tables. Genes are given as human symbols even where the study used another organism, and not in the table's order.

Column: 41598_2021_Article_2970.nxml--Gene
Caption: The analysis of the mRNA abundance of hepatic genes involved in the ECS (CNR**1**)  Relative mRNA abundances of hepatic genes involved in endocannabinoid and fat metabolismTreatmentACAA2ACACACNR1CPT1ADGAT1DGAT2FAAHGRP55HADHPLAAT5MGLLPPARASREBF1
Genes (12): ACAA2, ACACA, CNR1, CPT1A, DGAT1, DGAT2, FAAH, HADH, MGLL, PLAAT5, PPARA, SREBF1

Column: 41598_2021_2970_MOESM1_ESM.docx-1-Supplementary_Table_S2_Primer_sequences
Caption: up as a randomized block with a split plot of diet type (Supplementary Fig. **S1**)  Supplementary Information
Genes (13): ACAA2, ACACA, CNR1, CPT1A, DGAT1, DGAT2, FAAH, HADH, MGLL, PLAAT5, PPARA, PPIA, SREBF1
